Paper: PMC9050837
Gene lists read by software from the paper's tables and supplementary files (Rummagene). Names were converted to human gene symbols, whatever the organism studied; row order is not kept.

Column: v1.xml-Table_2-Unnamed_0
Genes (5): FN1, IGF1, IGF2, IGFBP4, PAPPA
